Paper: PMC8479280
Source: Rummagene, which extracts columns of genes from supplementary tables. Genes are given as human symbols even where the study used another organism, and not in the table's order.

Column: main.nxml--Marker
Caption: also demonstrated to be important RNAs. The top 20 co-expression pairs are shown in **Table 8**  Top 10 co-expression pairs of DE mRNAs and lncRNAsLINC01013CRIM1CLEC3BPRUNE2LINC00607LINC02773ARHGAP18ZNF521LOC102723409ARHGAP29
Genes (5): PTPRC, CD34, THY1, NT5E, CD14

Column: main.nxml--Gene_symbol
Genes (12): ARHGAP29, C1QTNF5, VEPH1, S1PR1, SRGN, BACE2, ARSJ, PDK4, VLDLR, THBS1, SERPINF1, PALM2AKAP2

Column: main.nxml--Gene_symbol_1
Genes (6): ZNF521, CLEC3B, CRIM1, PRUNE2, ARHGAP29, ARHGAP18
